Paper: PMC13629824
Gene lists read by software from the paper's tables and supplementary files (Rummagene). Names were converted to human gene symbols, whatever the organism studied; row order is not kept.

Column: v1.xml-Table_2-Gene
Genes (8): TP53 MSH6 MUTYH APC MLH1 MSH2 PMS2 STK11
